Paper: PMC12784213
Source: Rummagene, which extracts columns of genes from supplementary tables. Genes are given as human symbols even where the study used another organism, and not in the table's order.

Column: NPR2-46-e70080.nxml-TABLE_3-Pathway; NPR2-46-e70080-s002.xlsx-Figure_5B_table-Table_3_Differentially_expression_genes_in_pathway_analysis_from_EnrichR
Genes (8): AKT1, AKT2, GRK6, GSK3A, MAP2K1, MAP2K2, MAPK3, ULK1
